Paper: PMC11884407
Source: Rummagene, which extracts columns of genes from supplementary tables. Genes are given as human symbols even where the study used another organism, and not in the table's order.

Column: mmc1.pdf-0-Antigen
Genes (10): CD19 CD4 CD69 CD8A ENTPD1 GPC2 HAVCR2 LAG3 LAMP1 PTPRC
